Paper: PMC9606742
Source: Rummagene, which extracts columns of genes from supplementary tables. Genes are given as human symbols even where the study used another organism, and not in the table's order.

Column: Table_2.xlsx-Supplementary_table_2b-Unnamed_1
Caption: Click here for additional data file
Genes (36): OR10C1 OR10G2 OR10H1 OR10H3 OR10S1 OR10X1 OR12D3 OR13J1 OR1R1 OR2A14 OR2AK2 OR2AP1 OR2B11 OR2H1 OR2K2 OR2L13 OR2T4 OR2T8 OR2V1 OR2W3 OR3A1 OR4C15 OR4D1 OR4D2 OR4D5 OR51F1 OR5C1 OR5D3 OR5M11 OR5V1 OR5W2 OR6B2 OR6B3 OR8B3 OR9I1 OR9Q2
